Paper: PMC6690594
Source: Rummagene, which extracts columns of genes from supplementary tables. Genes are given as human symbols even where the study used another organism, and not in the table's order.

Column: ott-12-6267.nxml--Cell_cycle_regulators
Caption: with plant homeo domain and RING finger domains 1 (UHRF1),37 and androgen receptor (AR) (**Table 1**)  PIM-1 kinase substratesMYCMYBRUNX1RUNX3HBP1
Genes (6): CDC25A, CDC25C, CDKN1A, CDKN1B, CHEK1, FOXP3

Column: ott-12-6267.nxml--Transcriptional_regulators
Caption: with plant homeo domain and RING finger domains 1 (UHRF1),37 and androgen receptor (AR) (**Table 1**)  PIM-1 kinase substratesMYCMYBRUNX1RUNX3HBP1
Genes (5): HBP1, MYB, MYC, RUNX1, RUNX3
